Paper: PMC6754448
Gene lists read by software from the paper's tables and supplementary files (Rummagene). Names were converted to human gene symbols, whatever the organism studied; row order is not kept.

Column: 41598_2019_50044_MOESM1_ESM.docx-1-HUGO_Gene_Name
Caption: cTime to recovery is defined in Supplemental Table **S1**  Supplementary Material
Genes (52): AGFG1, ANKRD55, ATP6V1C1, CD24, CD74, CDK5RAP2, CEACAM6, CEACAM8, CMPK2, DACH1, EPSTI1, FOLR3, GALNT14, GNLY, GRB10, HERC5, HGF, IFI44, IFI44L, IFI6, IFIT1, IFIT2, IFIT3, IFIT5, IL1R1, IL1R2, ISG15, LCN2, LRG1, LTF, MMP8, MX1, NAIP, NSUN7, OAS1, OAS2, OAS3, OLAH, OLFM4, PCOLCE2, PDGFC, PMAIP1, PTGS2, RSAD2, SIPA1L2, SLC26A8, TCN1, TDRD9, TGFBI, THBS1, VNN1, XAF1
